Paper: PMC4392068
Gene lists read by software from the paper's tables and supplementary files (Rummagene). Names were converted to human gene symbols, whatever the organism studied; row order is not kept.

Column: mmc2.xls-S1d_DDG2P-November2013-gene
Caption: Supplementary appendix 2
Genes (1331): AAAS AASS ABCB11 ABCB6 ABCB7 ABCC6 ABCC9 ABCD1 ABCD4 ABHD5 ACAD9 ACADM ACADS ACADVL ACAN ACAT1 ACBD6 ACO2 ACOX1 ACP5 ACSL4 ACTA2 ACTB ACTC1 ACTG1 ACVR1 ACVR2B ACY1 ADA ADAMTS18 ADAR ADGRG1 ADK ADRA2B ADSL AFF2 AFG3L2 AGA AGK AGL AGPS AGTR2 AGXT AIFM1 AIMP1 AIPL1 AIRE AK2 AKT1 AKT3 ALAD ALDH18A1 ALDH1A3 ALDH3A2 ALDH4A1 ALDH5A1 ALDH7A1 ALDOA ALDOB ALG1 ALG11 ALG12 ALG13 ALG2 ALG3 ALG6 ALG8 ALG9 ALMS1 ALPL ALX1 ALX3 ALX4 AMER1 AMPD2 AMT ANKH ANKRD11 ANKRD26 ANO5 ANTXR1 AP1S2 AP4B1 AP4M1 APTX AR ARFGEF2 ARG1 ARHGAP31 ARHGEF6 ARHGEF9 ARID1A ARID1B ARL14EP ARL6 ARSA ARSB ARSL ARX ASAH1 ASCC3 ASCL1 ASH1L ASL ASPA ASS1 ASXL1 ATIC ATM ATOH7 ATP13A2 ATP1A3 ATP2A2 ATP6AP2 ATP6V1B1 ATP7A ATP8B1 ATR ATRX AUH AUTS2 AXIN1 B3GALNT2 B3GALT6 B4GALT7 BANF1 BBS1 BBS10 BBS12 BBS2 BBS4 BBS5 BBS7 BBS9 BCAP31 BCKDHA BCKDHB BCOR BCS1L BEST1 BFSP2 BICD2 BIN1 BLM BLOC1S6 BMP4 BMPER BMPR1B BOLA3 BPIFB6 BPNT2 BRAF BRAT1 BRCA1 BRCA2 BRIP1 BRWD3 BSND BTD BUB1B C12orf57 CA2 CA8 CABP2 CACNA1A CACNA1C CACNA1G CAMTA1 CAPN10 CAPRIN1 CARD14 CASK CASP2 CAV1 CBL CBS CC2D1A CC2D2A CCBE1 CCDC22 CCDC39 CCDC40 CCDC78 CCDC8 CCNA2 CCNQ CD151 CD96 CDC6 CDH15 CDH23 CDH3 CDK5RAP2 CDKL5 CDKN1C CDON CDT1 CEP135 CEP152 CEP290 CEP41 CEP57 CEP63 CFAP298 CFAP418 CFC1 CFL2 CHD2 CHD7 CHD8 CHM CHMP1A CHRDL1 CHRNA4 CHST14 CHST3 CHSY1 CHUK CIB2 CIC CISD2 CLCN7 CLCNKA CLCNKB CLDN14 CLDN19 CLN3 CLN5 CLN6 CLN8 CLPP CNKSR1 CNTNAP2 COA5 COG1 COG4 COG5 COG7 COG8 COL10A1 COL11A1 COL11A2 COL18A1 COL1A1 COL2A1 COL3A1 COL4A1 COL4A2 COL4A3 COL4A4 COL9A1 COL9A2 COL9A3 COLEC11 COMP COQ2 COQ5 COQ8A COQ9 COX10 COX14 COX15 COX6B1 COX7B CPAP CPLANE1 CPS1 CRADD CRB1 CRBN CREBBP CRELD1 CRPPA CRX CRYAA CRYAB CRYBA1 CRYBA4 CRYBB1 CRYBB2 CRYBB3 CRYGC CRYGD CSTA CSTB CTC1 CTCF CTDP1 CTNNB1 CTNS CTSA CTSD CTSK CUL4B CUL7 CYC1 CYP1B1 CYP2U1 DAG1 DARS1 DARS2 DBT DCAF17 DCHS1 DCX DDB2 DDC DDHD1 DDHD2 DDOST DDR2 DDX11 DDX59 DEAF1 DECR1 DEPDC5 DGAT1 DHCR24 DHCR7 DHFR DHODH DHTKD1 DIP2B DIS3L2 DKC1 DLAT DLD DLG3 DLL3 DLX5 DMD DMP1 DMPK DNAAF11 DNAAF19 DNAAF3 DNAAF4 DNAAF5 DNMT3B DOCK6 DOCK8 DOLK DPAGT1 DPM1 DPM3 DRC1 DRC2 DSG1 DSPP DSTYK DYM DYNC1H1 DYNC2H1 DYNC2I1 DYRK1A EBP ECEL1 EDA EDNRB EEF1B2 EFNB1 EFTUD2 EHMT1 EIF2AK3 ELAC2 ELN ELOVL4 ELP2 EMX2 ENPP1 ENTPD1 EOGT EOMES EP300 EPG5 ERBB3 ERCC1 ERCC2 ERCC3 ERCC4 ERCC5 ERCC6 ERCC8 ERF ERLIN2 ERMARD ESCO2 ESPN ESRRB ETFA ETFB ETFDH ETHE1 EVC EVC2 EXOSC3 EXPH5 EXT1 EXT2 EYA1 EYA4 EZH2 FAF1 FAH FAM111A FAM161A FAM20A FAM20C FANCA FANCB FANCC FANCD2 FANCE FANCF FANCG FANCI FANCL FANCM FASN FAT4 FBLN1 FBN1 FBN2 FBP1 FBXL4 FBXO25 FBXW4 FGD1 FGF10 FGF3 FGF9 FGFR1 FGFR2 FGFR3 FH FHL1 FIG4 FKBP14 FKRP FKTN FLG FLNA FLNB FLT4 FLVCR1 FLVCR2 FMR1 FOLR1 FOXC1 FOXC2 FOXE1 FOXE3 FOXF1 FOXG1 FOXL2 FOXN1 FOXP1 FOXP2 FOXP3 FOXRED1 FRAS1 FREM1 FREM2 FRMD7 FRY FTCD FTL FTSJ1 FUCA1 FYCO1 FZD6 GAA GABRA1 GABRB3 GAD1 GALC GALE GALK1 GALNS GALT GAMT GATA2 GATA4 GATA6 GATAD2B GATM GBA1 GBA2 GCDH GCH1 GCSH GDF1 GDF3 GDF5 GDF6 GDI1 GFAP GFER GFM1 GHR GJA1 GJA3 GJA8 GJB2 GJB3 GJB6 GJC2 GK GLB1 GLDC GLE1 GLI2 GLI3 GLIS2 GLIS3 GLMN GLUD1 GLUL GM2A GMPPA GMPPB GNAI3 GNAO1 GNAS GNPAT GNPTAB GNPTG GNS GON4L GPC3 GPC6 GPR179 GPSM2 GRIA3 GRIK2 GRIN1 GRIN2A GRIN2B GRM1 GRM6 GRXCR1 GSDME GSPT2 GTF2H5 GUCY2C GUSB H3-4 H4C2 HADH HARS1 HAX1 HCCS HCFC1 HDAC4 HDAC8 HESX1 HEXA HEXB HGF HGSNAT HIBCH HINT1 HLCS HMGCL HMGCS2 HMX1 HNF1B HNRNPU HOXA1 HOXB1 HOXC13 HOXD13 HPD HPGD HPRT1 HPS1 HPSE2 HR HRAS HSD17B10 HSD17B4 HSF4 HSPD1 HSPG2 HUWE1 HYAL1 HYCC1 HYDIN HYLS1 IDS IDUA IFITM5 IFT122 IFT140 IFT43 IFT80 IGBP1 IGF1 IGF2 IGFBP7 IGHMBP2 IGSF1 IHH IKBKG IL11 IL1RAPL1 ILDR1 INPP4A INPP5E INPPL1 IQSEC2 IRF6 IRX5 ITCH ITGA3 ITGA6 ITGA7 ITPR1 IVD JAG1 JAK3 JAM3 KANK1 KANSL1 KARS1 KAT6B KBTBD13 KCNC3 KCNE1 KCNJ10 KCNJ11 KCNK9 KCNMA1 KCNQ1 KCNQ2 KCNT1 KCTD1 KCTD7 KDM5A KDM5C KDM6A KDM6B KIF11 KIF1A KIF22 KIF2A KIF5C KIF7 KIFBP KIRREL3 KIT KLF1 KLF8 KLHL40 KMT2A KRAS KRIT1 KRT74 L1CAM L2HGDH LAMA1 LAMA2 LAMC3 LAMP2 LARGE1 LARP7 LARS2 LBR LCAT LDB3 LEFTY2 LEMD3 LFNG LHFPL5 LHX3 LHX4 LIG4 LINS1 LIPN LMBRD1 LMNA LMNB2 LMX1B LOXHD1 LRAT LRBA LRIG2 LRIT3 LRP2 LRP4 LRP5 LRPAP1 LRPPRC LRTOMT LTBP2 LYST MAF MAFB MAGEL2 MAGT1 MAMLD1 MAN1B1 MAN2B1 MANBA MAOA MAOB MAP2K1 MAP2K2 MAP3K1 MAPK10 MARVELD2 MASP1 MAT1A MATN3 MBD5 MC2R MCCC1 MCCC2 MCEE MCOLN1 MCPH1 MECP2 MED12 MED13L MED17 MED23 MEF2C MEGF10 MEGF8 MEOX1 MESP2 MFRP MFSD8 MGAT2 MGP MID1 MITF MKKS MKS1 MLC1 MLYCD MMAA MMAB MMACHC MMADHC MMP13 MMP14 MMUT MNX1 MOCS1 MOCS2 MOGS MPDU1 MPI MPLKIP MPV17 MSRB3 MSX1 MSX2 MTAP MTF1 MTHFR MTM1 MTMR14 MTO1 MTOR MTR MTRFR MTRR MTTP MYCN MYH3 MYH6 MYH8 MYH9 MYO15A MYO1A MYO5A MYO5B MYO7A MYOC MYT1L NAA10 NAA15 NAGA NAGLU NAGS NALCN NBN NDE1 NDP NDST1 NDUFA1 NDUFAF2 NDUFS1 NDUFS4 NDUFS7 NDUFS8 NDUFV1 NECTIN1 NECTIN4 NEDD4L NEK1 NEU1 NEXMIF NF1 NFIX NFU1 NHS NIPBL NKX2-1 NKX2-5 NKX3-2 NLGN3 NLGN4X NMNAT1 NODAL NOG NOTCH1 NOTCH2 NPC1 NPC2 NPHP1 NPHP3 NPHP4 NPHS1 NPHS2 NPR2 NR1I3 NR5A1 NRAS NRXN1 NRXN2 NRXN3 NSD1 NSDHL NSMCE3 NSUN2 NT5C3A NTRK1 NUBPL NUP62 NYX OBSL1 OCRL ODAD1 ODAD2 ODAPH OFD1 OPHN1 ORC1 ORC4 ORC6 OTC OTOA OTOF OTOGL OTX2 OXCT1 P3H1 PACS1 PAFAH1B1 PAH PAK3 PALB2 PAPSS2 PARP1 PAX2 PAX3 PAX6 PAX8 PAX9 PC PCARE PCBD1 PCCA PCCB PCDH19 PCNT PDCD10 PDE4D PDE6G PDE6H PDGFRB PDHA1 PDHX PDSS1 PDSS2 PECR PEPD PEX1 PEX10 PEX12 PEX13 PEX14 PEX16 PEX19 PEX2 PEX26 PEX3 PEX5 PEX6 PEX7 PGAP2 PGK1 PHF21A PHF6 PHF8 PHGDH PHIP PHOX2B PIGA PIGL PIGN PIGO PIGV PIK3CA PIK3R1 PIK3R2 PIP5K1C PITX1 PITX2 PITX3 PJVK PKHD1 PLA2G6 PLCB1 PLCB4 PLCE1 PLCG2 PLEC PLOD1 PLOD2 PLOD3 PLP1 PMM2 PMS2 PNKP PNPLA1 PNPLA2 PNPT1 POC1A POLD1 POLR1C POLR1D POLR3A POLR3B POMGNT1 POMGNT2 POMP POMT1 POMT2 PORCN POU1F1 PPT1 PQBP1 PREPL PRKAR1A PRMT9 PROP1 PRPS1 PRRT2 PRRX1 PRSS12 PRSS56 PSAP PSAT1 PSMB8 PSPH PTCH1 PTCHD1 PTEN PTF1A PTH PTH1R PTHLH PTPN11 PTPN14 PTPRQ PTS PXDN PYCR1 PYGL QDPR QKI RAB18 RAB23 RAB39B RAB3GAP1 RAB3GAP2 RABL6 RAD21 RAD50 RAD51 RAD51C RAF1 RAI1 RALGDS RANBP2 RARB RARS2 RASA1 RAX RBM10 RBM28 RBM8A RBPJ RECQL4 RELN RET RETREG1 RFT1 RFX6 RGS7 RIPK4 RIT1 RMND1 RNASEH2A RNASEH2B RNASEH2C RNASET2 RNF135 RNF168 ROBO3 ROGDI ROR2 RPE65 RPGRIP1 RPGRIP1L RPS19 RPS6KA3 RSPH1 RSPO4 RTTN RUBCN RUNX2 RXYLT1 SALL1 SALL4 SAMHD1 SATB2 SBDS SC5D SCAPER SCARF2 SCN11A SCN1A SCN1B SCN2A SCN4A SCN8A SCO1 SCO2 SDCCAG8 SDHA SDHAF1 SEC23A SEC23B SECISBP2 SERPINB6 SETBP1 SF3B4 SGSH SH3PXD2B SHANK1 SHANK2 SHANK3 SHH SHOC2 SHOX SHROOM4 SIL1 SIX1 SIX3 SIX5 SIX6 SKI SKIC2 SKIC3 SLC12A6 SLC16A2 SLC17A5 SLC19A3 SLC22A5 SLC24A1 SLC24A4 SLC25A15 SLC25A19 SLC25A20 SLC25A22 SLC25A38 SLC26A2 SLC27A4 SLC2A1 SLC2A10 SLC31A1 SLC33A1 SLC35A1 SLC35A2 SLC35C1 SLC35D1 SLC39A13 SLC46A1 SLC4A1 SLC4A11 SLC4A4 SLC52A3 SLC5A5 SLC6A3 SLC6A5 SLC6A8 SLC9A6 SLC9A9 SLX4 SMAD2 SMAD3 SMAD4 SMARCA2 SMARCA4 SMARCAL1 SMARCB1 SMARCE1 SMC1A SMC3 SMCHD1 SMOC1 SMOC2 SMPD1 SMS SNAP29 SNIP1 SNRPE SNX3 SOBP SOS1 SOX10 SOX17 SOX2 SOX3 SOX9 SPAG1 SPECC1L SPG11 SPR SPRED1 SPRTN SPTAN1 SPTLC2 SRCAP SRD5A3 SRGAP3 SRPX2 SRY ST14 ST3GAL3 ST3GAL5 STAMBP STAR STAT1 STIL STIM1 STRA6 STS STXBP1 SUCLG1 SUMF1 SUMO1 SURF1 SYN1 SYNE1 SYNGAP1 SYP SZT2 TAB2 TAC3 TACO1 TACR3 TAF2 TAT TBC1D24 TBCE TBL1XR1 TBR1 TBX1 TBX20 TBX22 TBX3 TBX4 TBX5 TBXAS1 TCF12 TCF4 TCOF1 TCTN1 TCTN2 TCTN3 TDRD7 TECPR2 TECTA TEK TFAP2A TFAP2B TGFB1 TGFB2 TGFBR1 TGFBR2 TGIF1 TH THAP1 THRA TIMM8A TK2 TLL1 TM4SF20 TMCO1 TMEM114 TMEM135 TMEM165 TMEM216 TMEM237 TMEM67 TMEM70 TMPRSS6 TNFRSF13B TP63 TPP1 TPRN TRAPPC11 TRAPPC2 TRAPPC9 TREX1 TRIM32 TRIM37 TRIP11 TRMT1 TRPM1 TRPS1 TRPV3 TRPV4 TSC1 TSC2 TSEN2 TSEN34 TSEN54 TSHR TSHZ1 TSPAN7 TTC19 TTC7A TTC8 TTI2 TTN TUBA1A TUBA8 TUBB2B TUBB4A TUBGCP6 TUFM TUSC3 TWIST1 TWIST2 TYR TYRP1 UBE2A UBE3A UBE3B UBR1 UBR7 UGT1A1 UMPS UPF3B UQCRB UQCRQ UROC1 UROS UVRAG UVSSA VANGL1 VDR VIP VIPAS39 VLDLR VPS13B VPS33B VRK1 VSX2 WAC WDPCP WDR11 WDR19 WDR35 WDR45 WDR45B WDR62 WNT1 WNT10B WNT3 WNT4 WNT5A WNT7A WT1 XPA XPC XPNPEP3 YWHAE YY1 ZBTB16 ZBTB40 ZC4H2 ZCCHC8 ZDHHC15 ZDHHC9 ZEB1 ZEB2 ZFP57 ZFPM2 ZFYVE26 ZIC2 ZIC3 ZMPSTE24 ZMYM3 ZMYM6 ZMYND10 ZNF41 ZNF513 ZNF526 ZNF599 ZNF674 ZNF711 ZNF750 ZNF81

Column: mmc2.xls-S2_Diagnoses_in_1133_trios-Gene
Caption: Supplementary appendix 2
Genes (145): AASS ABCC9 ALG13 ALMS1 ANKRD11 ARHGAP31 ARID1A ARID1B ATP1A3 ATRX AUTS2 B4GALT7 BBS2 BBS7 BBS9 BCOR BRAF CAMTA1 CARD14 CASK CBL CC2D2A CDKL5 CDT1 CEP152 CEP290 CHD2 CHD7 CHD8 CHM COG1 COL11A1 COL1A1 COL3A1 CPLANE1 CREBBP CTCF CTNNB1 DDHD2 DHCR7 DYRK1A EFTUD2 EHMT1 EP300 EPG5 ERCC6 EXOSC3 EZH2 FANCA FAT4 FBN1 FGD1 FGFR2 FLG FLNA FOXP1 FREM2 FRMD7 GABRB3 GJA8 GJB2 GLI2 GNAO1 GRIN2B GSPT2 HCFC1 HDAC4 HDAC8 HSPG2 HUWE1 ITPR1 IVD KANSL1 KAT6B KCNQ2 KCTD7 KDM5C KDM6A KIF1A KMT2A LMBRD1 LRP2 MECP2 MED12 MEF2C MID1 MTR MYCN NALCN NF1 NIPBL NKX2-1 NLGN3 NPHS1 NRXN1 NRXN2 NSD1 OBSL1 OCRL ORC1 PACS1 PAK3 PAPSS2 PAX2 PAX3 PHF8 PLEC PQBP1 PTCH1 PTCHD1 PTPN11 RAB3GAP2 RARS2 RECQL4 RTTN SATB2 SCN1A SCN2A SCN8A SETBP1 SHANK3 SLC2A1 SLC9A6 SMAD4 SMARCA2 SMARCA4 SMARCB1 SMC1A SOX2 SPTAN1 SRCAP SRPX2 STAMBP STXBP1 SYNGAP1 TBL1XR1 TCF4 TCOF1 TECTA TRAPPC9 TTC8 TYR VPS13B WDR45 ZC4H2
